Source: Rummagene, which extracts columns of genes from supplementary tables. Genes are given as human symbols even where the study used another organism, and not in the table's order.

Genes (116): ACACA, ACACB, ADAT3, ALS2, AMBRA1, ARHGAP21, ATG9A, BEX1, BEX2, BMS1, CAMTA1, CAVIN1, CD19, CDKN2A, CHAF1A, CIT, CNNM2, DDX10, DEPDC5, DMRT2, DNAH10, DNAH8, DNAH9, DOCK1, EIF4A2, EPHA4, FNBP4, FOXB1, FOXB2, GARNL3, GRK1, GRK2, GRK6, GRM3, GSN, GTF3C1, HCLS1, HECW1, HELZ, HSPA12A, IGFN1, ISOC1, KCNJ12, KCNJ14, KCNJ18, KCNJ2, KCNJ4, KCNJ5, KCNJ6, KCNJ9, LHX2, LHX9, LMTK1, LMTK3, LSM14A, MPO, NIBAN3, NICN1, NOL8, NOS2, NOS3, PDGFC, PRKCD, PRKCE, PRKCQ, PYGB, PYGL, PYGM, RAB24, RAD54L2, RELL1, RELL2, RELT, REPS1, RIN1, RIPOR1, RPAP1, SACK1H, SACS, SCIN, SF3B2, SHISA8, SIDT1, SLC12A1, SLC12A2, SLC12A3, SLC12A6, SLC38A2, SLC4A11, SMC1A, SMC4, SORT1, SYNJ1, TAF1, TAF1L, TAF9, TAF9B, TIGD3, TMEM52B, TRIM29, TRMT13, TSC22D1, TSC22D2, TSC22D4, TSHZ2, UBE2J1, URB1, VPS51, WNK1, WNK2, WNK3, WNK4, YES1, ZBED6, ZBTB9, ZNF282
Column: 42003_2025_8551_MOESM6_ESM.docx-0-Gene_Name

Paper: PMC12413468
